Paper: PMC11706539
Gene lists read by software from the paper's tables and supplementary files (Rummagene). Names were converted to human gene symbols, whatever the organism studied; row order is not kept.

Column: pntd.0012803.s003.xlsx-S2_Table_A_bma-miR-5864-S2_Table_A_DEGs_in_bma-miR-5864_transfected_LECs_as_compared_to_control_cells; pntd.0012803.s003.xlsx-S2_Table_A_bma-miR-5864-Unnamed_7
Genes (761): KIF23, PRSS23, RPL28, RGCC, HOMER1, PMP22, RBM3, RPN2, SAMD9L, TMSB4X, NAV3, ITGA3, EEF2, CDH2, FBN2, GPX4, BTG1, BST2, LAMP2, ARSB, ZBTB38, DNMBP, PPP1R3C, IFIT3, ZMIZ1, CXCL2, TIMP2, PLA2G4A, LDHB, LGALS3, LTA4H, ABLIM1, RPL10A, C6orf62, MLEC, LRRC8A, FRMD3, CD164, CXCL8, TOP2A, YBX1, PLSCR4, LRRC4, RPL7, SLC7A14, UBE2K, GLIPR1, MME, ERGIC3, IGF2R, PEG10, RPL21, TNFSF10, CFH, PTGFRN, COL1A2, SCARB2, MARCKSL1, AKAP12, GAL, GMPR, ANKRD33B, SEMA3F, PPRC1, PSMD2, SLC40A1, FKBP10, RPS15A, KANK1, RPS8, CXCL1, PKIA, NCSTN, MARF1, APOL6, PEBP1, IFI44, LMAN1, SRPX, CHD7, GNS, MKI67, TMED10, WDR76, PXDN, SPTAN1, ARID5B, ADGRL4, RNF38, CCND1, RPS21, DNAJC10, MBNL1, TRIM25, SLC1A1, MCFD2, RPS10, COTL1, GYPC, PGF, VGLL4, MLPH, GALNT10, PRUNE2, COL18A1, BST1, IL33R, KLF6, APP, RGS4, ITGB1, SPRY2, MAFK, LBH, CDC42EP2, ABHD16A, LIFR, LOXL2, LRRC58, PRR11, H3C8, RPL22, SHC1, SLC25A5, RPL6, PDE4B, TKT, NUCB1, ALDH7A1, CPEB2, HINT1, HEXB, FAM107B, EFEMP2, RALGDS, AP1B1, MSRB3, NRBP2, HSPG2, MALL, APLP2, PHLDB1, P3H2, MYADM, NDUFA6, CBX5, DLGAP4, GAB2, TAP2, MMP1, B2M, MAN2B1, SHFL, PGRMC2, RUNX1T1, CDK6, TLR3, LIF, CCDC69, RNPS1, RRM1, KDR, RPLP1, RPL35, HERC6, ANXA3, FAM222B, SAMHD1, TRIM14, SPRY4, PDGFB, H2BC10, EIF2S3, SP110, DEPP1, AFAP1, RRM2, STC1, SEMA3C, TPCN1, P2RX4, RPL13A, H3-3B, EPSTI1, RASSF8, SRSF6, ANKRD11, RNF168, VAT1, MOV10, HSP90B1, FKBP9, EDIL3, KLC1, MCAM, GNAS, GJC1, BCL2L11, ASPH, CPD, RPL4, SRRT, SLC2A3, GPAT3, CTTNBP2NL, TPX2, LDLR, NR4A2, IFIH1, CHP1, LPL, HERC5, IRF6, RPS2, GJA1, EGR1, E2F7, FOSL1, PIGK, QSOX1, ITPRIPL2, NFKBIZ, FLNB, DNMT1, RPL37A, RPL30, RPL8, FOXC2, SVIL, C1orf74, H2AZ2, ST3GAL1, ATP1B1, EAF1, GRAP, NAV2, NRDC, PXN, KDELR2, EIF4A2, UGGT1, AXL, IGF2BP3, ZSWIM6, RC3H2, CRIM1, FAT4, PRDX4, NFIB, OAS2, MYL6B, ANGPTL4, FN1, ADAMTSL1, TNFRSF10D, PDIA6, CCL5, TYMS, SOX4, ARHGEF15, KLF10, CDYL2, WDR27, ITGA2, IPO11, SLC44A2, CPA4, REL, HMOX1, ALG8, TCP11L2, DUSP1, TAGLN, MMRN1, ITGAV, RPL17, EEF1G, PARP14, SDF4, ARC, SMAD6, TACC1, PAM, LAMA4, RPA1, FOXO1, STAT2, MX1, KSR2, ARHGEF10, RPL12, CPAP, PRKCSH, RBMS2, RAI14, NCEH1, ANLN, H2BC7, RPL27, CTSA, FSTL1, SAT1, RPS3, ZSCAN31, EPG5, COL4A5, TP53INP2, GRB10, USP18, FBN1, ELAPOR2, G6PD, RPS6KA2, RPS6, ADGRG4, VWF, HAPLN1, MNT, HADHA, DDR2, CMBL, IFIT2, ENTREP1, HS6ST3, THBD, TUBB3, ERN1, NUPR1, GPATCH2L, FLNA, PIM3, LAPTM5, ETS1, MAN2A1, SRGN, ASAH1, PLAUR, H3C3, SORL1, GRN, CLDN11, EFEMP1, SLC16A6, KAT14, RNF144B, OAS3, RPS20, AEBP1, APBB2, RCAN1, GAPDH, ZNF185, ADAR, IPO5, SCUBE3, IFIT1, BGN, IKBIP, CD68, VCAN, TNFSF15, HACD4, TNFSF18, DCTN1, SLC25A6, CENPF, PNMA1, NFATC2, GM2A, RGMB, MMP10, PON2, AKR1C3, AHCY, MBNL2, GPR180, RPSA, TMEM158, RSAD2, DSG2, TRIM38, LGALS8, RPS5, TUBA1A, CUL4B, RPL24, COL13A1, TP53BP2, KLF4, IL32, RNASE1, TXNIP, RPL36A, PRSS3, GGCX, PRDX6, MYL9, HIVEP2, SEMA3D, SLC8A1, AKR1C1, COL6A3, ANXA6, SERPINE2, COL8A1, KANK2, BIRC2, ID2, RABGAP1, CXCR4, TGFBI, SPTBN1, STMN1, LAMB2, FTL, ITGB3, CKAP4, ADAM15, RPL34, KLF7, NFKBIA, YWHAH, NPIPB5, AZI2, HDAC9, KRT7, DHFR, ZNF587, APMAP, COL4A1, RPS3A, TPT1, RPS12, UTP25, SACK1G, CAV1, ADAMTSL3, RPLP2, CAPNS1, ERV3-1, TPP1, PHLDA1, TRANK1, PPP1R15A, PLOD2, H2BC21, HMGN2, MPZL2, ATP1A1, MYH9, FGF2, MRC1, RPL37, RPL19, MORF4L1, GARRE1, ZNF92, ITGB4, CITED2, DDX5, KIF20A, KDM6B, COL27A1, CNDP2, NF2, LIPA, TRIM22, SFRP2, SRSF2, PLSCR1, GBP1, RNF111, MYOF, NRP1, PNP, GANAB, RPL15, CD63, MTHFD1, ZNG1B, CRTAP, TMEM123, BPGM, NR4A1, CLDN1, STX1A, PRDM4, ETFA, LRRC38, OS9, ANTXR1, GLYR1, GSTP1, INHBA, HDLBP, GSTT2B, RPS27, IFI35, PC, TJP2, GSN, NTN4, ENO1, CYRIB, WARS1, IFITM3, ADAMTS4, ABI3BP, FOSB, TMX3, DICER1, PCDH9, SERBP1, GUSB, EEF1B2, ASPM, RPL31, ANGPT2, MYL6, GBP4, CDKN2B, CNN2, CSDE1, RPS4X, TANC1, CTDSPL, MGAT4A, PFDN5, MXRA7, NOL4L, FOS, ANKRD52, BCAM, RNF44, ADCY7, SLC2A12, CAVIN2, THBS1, ADAMTS9, RPL11, DPP4, LAMC1, MIDN, PPT1, PTPRE, PHB1, RPS7, TSC22D2, PECAM1, RPS17, IGFBP4, PKM, TRIB1, ZNF562, GGT5, DTX3L, RPLP0, NT5E, MXD1, AP2B1, NID1, FOXM1, NPIPB13, COL4A2, GBA1, PARP4, CARD6, IFI44L, PTPRF, LAMA3, TMT1A, IFITM2, PFKP, CERK, RIN2, INSIG1, SERPINB9, NDST1, ABCC3, AKR1C2, GRPEL2, STT3B, LTBP3, SLC6A8, DYRK2, PDE4D, TMEM245, DPYD, ZNF100, DDX60L, SKI, EDN1, ABCA1, ATP13A3, COL5A2, DDI2, XIRP1, CYB5R3, PFN2, PARP9, ARHGDIB, TRAK2, AP2M1, TLN1, PNPT1, MMP2, RPS11, FLRT2, HES2, TUFM, VPS37B, PLAT, ID1, JUN, CDCP1, TPM1, SLCO2A1, LTBP2, ATRX, CALR, PGM2L1, FUCA2, ADAMTS1, RAB14, DDOST, HLA-A, RPL5, TCN2, TET3, SPARC, PRR14L, LNPEP, STC2, EPS15, RPS13, ABL2, STAT1, PTGS2, KLF2, PANK3, WWTR1, PDLIM1, BHLHE40, UBE2H, TNS3, DOT1L, CDK17, FHL1, MEDAG, CPED1, CELF1, CD82, PRDM2, RRAD, HSD11B1, ADIRF, SUMF2, MFGE8, TGM2, ADAM9, TIMP1, SLC12A2, MID2, HEXA, ERMP1, CD34, BCL6, SELENON, HLX, PMEPA1, SEMA3G, NME2, GEM, RUFY2, ANXA2, TM4SF1, IL13RA1, KDM7A, ALDH1L2, PSAP, ATF3, ITGA4, AGRN, RPL10, CHMP3, CSGALNACT2, CDH13, NALCN, MX2, RPS16, ZFP36, PLOD1, TGFBR2, DNAH17, OAS1, IFI6, H2AC7, ACTB, PPP1R3B, RPS23, EMC1, CLDN14, NDRG4, EIF3C, ERAP1, EPHB2, CHD3, RPL13, BCL6B, ITPR2, FEM1C, SLC4A7, RACK1, NQO1, FAT1, KPNA2, LAMP1, TUBA1B, CYFIP2, UBE2R2, RPS18, TRIOBP, COL5A1, COL14A1, RCC2, DKK3, AKAP13, MAN2B2, LCORL, PRKDC, H1-5, SIAE, UGDH, RNF213, CYBRD1, PDIA4, SEMA4B, OGDH, HIPK2, SLC41A1, JARID2, NUDT4, NCR3LG1, IRAK1, RPL41, FAM111A, GGH, PRNP, RPS27A, MAFF, HEATR1, ACTG1, CXCL12, RPL7A, CLTC, CDC50A, PFKFB3, ZBTB43, DMPK, PDPN, NUDT21

Column: pntd.0012803.s003.xlsx-S2_Table_A_bma-miR-5864-Unnamed_9
Genes (777): GPX4, OAS3, CERK, SPRY4, PPP1R3B, CPEB2, ANLN, DNAH17, H3C8, CTDSPL, SRSF2, NRP1, TRIB1, RAB14, NAV2, TJP2, DDX60L, FAT1, CD68, AKR1C3, RPL13A, TXNIP, DYRK2, GAB2, RPS5, PFN2, RNASE1, ADGRL4, NFATC2, ADCY7, RPS6KA2, RPA1, SLC6A8, SLC41A1, HLA-C, ARHGEF10, LTBP3, HADHA, IL33R, TNFSF18, ATP1B1, CKAP4, RPL4, H2AZ2, ARHGEF15, TCP11L2, NUCB1, RPL22, TNFRSF10D, HSD11B1, IKBIP, VWF, CRIM1, RPL17, LRRC4, ASPM, RASSF8, ZNF100, TRIM25, RIN2, RPL36A, CSGALNACT2, MYADM, GPR180, SEMA3G, FHL1, FLNB, NID1, EMC1, TRIM38, EEF1G, YWHAH, TRIM22, RNF213, SLC4A7, AKR1C1, PGRMC2, OAS2, QSOX1, DDOST, TRAK2, RPL31, CYBRD1, AEBP1, KDELR2, JUN, LAMC1, AXL, SEMA3D, FN1, CAPNS1, EDIL3, AKAP12, AP1B1, CSDE1, COL18A1, PDIA6, SAMD9L, LTBP2, CBX5, RALGDS, LBH, LDHB, TMEM123, VAT1, GRB10, OAS1, KRT7, RCC2, ITGA4, SPRY2, MLPH, SERPINB9, UGGT1, CDC42EP2, LAMA4, TRANK1, G6PD, NCSTN, FEM1C, WWTR1, ZNF92, PRKDC, GCNT2, APOL6, LAMA3, MME, RNF111, SAT1, ZNF185, DPP4, CCL5, CNN2, MRC1, ANKRD52, FKBP9, C6orf62, CHD7, RPS8, ID1, PDE4D, AP2B1, MNT, GNS, ERAP1, PXDN, RPS23, SERBP1, GLYR1, HIVEP2, NR4A1, CELF1, PRDX4, FOXO1, LAMP2, CHP1, TGFBR2, PIM3, COL1A2, ATP1A1, WDR76, NUPR1, NDUFA6, TLN1, ATP13A3, RPL11, NR4A2, PARP9, DHFR, CAVIN2, NDRG4, PMP22, SP110, LAMB2, NUDT21, SLC44A2, BST1, ST3GAL1, PRKCSH, DLGAP4, KDM6B, SCUBE3, FAT4, EGR1, SACK1G, GMPR, MOV10, RPL35, RGMB, PSMD2, SLC2A3, SKI, GSTP1, P2RX4, SRSF6, MARCKSL1, CPED1, PKM, H2BC21, PTPRF, LTA4H, GYPC, HMGN2, MKI67, CXCL1, ADIRF, SVIL, RPL6, CLTC, RPL8, EFEMP2, CPD, RNPS1, GRAP, BST2, MFGE8, LMAN1, CYFIP2, EDN1, LDLR, IPO5, DPYD, IFIT1, MCAM, PRDM2, COL4A5, MX2, PTGFRN, RUNX1T1, ZFP36, UTP25, DTX3L, ADAR, UBE2K, ANTXR1, IFITM2, GNL1, RBMS2, AZI2, GSTT2, LPL, SLC12A2, RPS15A, MCFD2, FKBP10, EPS15, RSAD2, CXCL12, NAV3, MYL9, CYRIB, B2M, TPM1, PFKFB3, JARID2, STC2, DDI2, TAGLN, PHLDB1, KAT14, SPARC, SERPINE2, PON2, KDM7A, EFEMP1, PLA2G4A, CDK17, ALDH1L2, MBNL1, RPS12, RPSA, LAPTM5, HACD4, GARRE1, SRGN, PANK3, ANKRD33B, FAM107B, TKT, KANK2, PLSCR4, PEG10, PMEPA1, COL4A1, ADAMTS4, ZBTB38, RPLP0, FUCA2, NF2, ARC, BCL6B, CDH2, CTSA, ZSWIM6, ITGA2, HDLBP, HS6ST3, MGAT4A, MAN2B2, INSIG1, ID2, MID2, BCL6, RGCC, LRRC38, GUSB, TUBA1A, SMN2, ITPRIPL2, RPLP1, MBNL2, VPS53, BCAM, H3-3B, CPA4, LOXL2, RPL41, GPATCH2L, CDC50A, FOS, ALDH7A1, HOMER1, CXCL2, HLA-B, CYB5R3, KLF10, ATF3, ADAMTSL3, PAM, MAN2A1, POLR2J3, CMBL, ADAMTS9, PTGS2, IRF6, RPS16, KLC1, PCDH9, PDPN, NT5E, PLOD1, CD164, FOXC2, TPP1, SORL1, ABCC3, STMN1, ARSB, ABCA1, ELAPOR2, HIPK2, RPS27, ITPR2, IFI35, SLC25A6, TIMP2, PFDN5, RPS20, GANAB, PRSS3, FSTL1, DEPP1, PRSS23, NQO1, CDKN2B, IFIT3, RPL21, OS9, DNMBP, ANXA2, RACK1, SFRP2, FGF2, BHLHE40, GBP1, CLDN14, TPT1, COL6A3, ABL2, SLC40A1, SELENON, CDH13, ADAM15, CD63, DHX16, TOP2A, RUFY2, CD82, ERV3-1, ERN1, RPS3A, MMP10, SHFL, DCTN1, ABI3BP, PRDX6, ATRX, NRBP2, TAPBP, ZMIZ1, HINT1, TUBB3, RPS11, KANK1, FLNA, DKK3, SEMA3C, MXD1, STT3B, ADAMTSL1, DDR2, CENPF, LNPEP, KIF23, APMAP, RPL37, COL5A1, GAL, ABLIM1, CXCR4, PGM2L1, RPL7A, NALCN, FLRT2, XIRP1, H2BC7, DDX5, LGALS3, PRDM4, VCAN, ITGB3, UBE2H, MPZL2, TPX2, TGM2, MALL, CDK6, RCAN1, PXN, HSPG2, ENO1, REL, MX1, RPS27A, GM2A, AGRN, GALNT10, GJA1, HAPLN1, GJC1, SUMF2, COL14A1, NFKBIA, CANX, OGDH, ASPH, PDE4B, TP53BP2, GAPDH, TM4SF1, MYOF, SPTBN1, ITGB4, ENTREP1, PC, IPO11, RPL12, ETFA, FAM222B, RPL30, FBN2, IFITM3, UGDH, ANXA3, RPL15, H2AC7, PRNP, DMPK, DSG2, RPL10, RPLP2, RGS4, IFIT2, TSC22D2, GGH, SRPX, H1-5, LIPA, PLOD2, TMEM158, SLC16A6, MIDN, RNF168, PECAM1, BIRC2, COL8A1, BCL2L11, NME2, ITGB1, WARS1, PFKP, COL27A1, PLAT, ZNG1B, THBD, ZNF562, RNF38, NCR3LG1, SAMHD1, RPS4X, IFI44L, NOL4L, TMEM245, TNFSF10, DNAJC10, PPP1R3C, IL32, EIF4A2, IFIH1, RPS21, MLEC, IL13RA1, LGALS8, RPL10A, VPS37B, EEF2, ERMP1, GBA1, STAT1, FAM111A, C1orf74, MSRB3, EIF3C, ALG8, NOMO3, KLF6, PDLIM1, CHD3, RPS3, STAT2, HDAC9, NUDT4, SEMA4B, PRUNE2, SLCO2A1, TP53INP2, IGF2R, TMX3, KIF20A, MMRN1, HEATR1, GRN, CALR, KLF4, MAFK, MMP2, EPHB2, VGLL4, MORF4L1, USP18, HERC5, RPL27, IFI44, PNPT1, DICER1, TAP2, SLC8A1, NFKBIZ, HEXB, TYMS, TMSB4X, MAN2B1, RPS13, DUSP1, BTG1, KLF7, CLDN11, HLX, PSAP, CDYL2, EPG5, EPSTI1, LIFR, MEDAG, UBE2R2, ZNF43, NPIPB13, AKR1C2, ITGA3, RRAD, LAMP1, CITED2, RPS6, SHC1, AFAP1, CCND1, TMED10, RPL13, LIF, KLF2, MARF1, KDR, TGFBI, ARID5B, NTN4, RNF144B, PGF, CLDN1, PIGK, BPGM, NCEH1, RPS18, STC1, P3H2, PDIA4, PKIA, CRTAP, IFI6, ADAM9, PEBP1, PDGFB, SDF4, RPL7, TANC1, PARP14, FOXM1, PPT1, APP, ZNF587, ZSCAN31, SMAD6, TNFSF15, RPL19, RRM2, COL4A2, GNAS, ANGPTL4, ERGIC3, MAFF, PPRC1, TLR3, HMOX1, DDX39B, STX1A, RPL37A, TPCN1, FOSL1, ACTG1, IRAK1, E2F7, COTL1, ITGAV, TACC1, THBS1, MYL6, SIAE, TRIOBP, TIMP1, RPS17, SPTAN1, PTPRE, CPAP, GRPEL2, CAV1, PRR11, PNP, SEMA3F, AP2M1, DNMT1, FTL, PHLDA1, RBM3, GPAT3, CNDP2, EEF1B2, CUL4B, MXRA7, RPS2, NDST1, MYL6B, IGFBP4, SCARB2, HLA-A, CD34, PPP1R15A, HERC6, ACTB, MYH9, NOMO2, ARHGDIB, HES2, TCN2, NFIB, NPIPB5, GSN, TUBA1B, ANKRD11, RPL24, RPS10, YBX1, IGF2BP3, ADAMTS1, PARP4, SLC1A1, CCDC69, GSTT2B, AHCY, PLAUR, HSP90B1, AKAP13, ABHD16A, ASAH1, RNF44, TMT1A, TNS3, PRR14L, CHMP3, GEM, GLIPR1, RAI14, EAF1, KPNA2, CTTNBP2NL, SLC2A12, LCORL, SLC25A5, RABGAP1, TRIM14, ANXA6, CXCL8, ETS1, H2BC10, CARD6, RC3H2, RPL5, RPL34, APBB2, ZBTB43, ANGPT2, ADGRG4, LRRC8A, GGT5, FOSB, COL13A1, WDR27, LRRC58, PNMA1, EIF2S3, COL5A2, SLC7A14, RRM1, RPL28, DOT1L, INHBA, MMP1, SRRT, H3C3, GGCX, FBN1, KSR2, PLSCR1, NOMO1, TUFM, BGN, GBP4, CDCP1, HEXA, PHB1, SOX4, MTHFD1, FRMD3, NRDC, RPN2, CFH, APLP2, RPS7, TET3

Column: pntd.0012803.s003.xlsx-S2_Table_B_bma-miR-86-S2_Table_B_DEGs_in_bma-miR-86_transfected_LECs_as_compaerd_to_control_cells; pntd.0012803.s003.xlsx-S2_Table_B_bma-miR-86-Unnamed_7
Genes (780): XYLT2, OSTM1, YWHAG, ADAMTS4, MAN2B2, SLC25A6, EIF4B, BCL10, MOB1A, SYNPO, TGFB1, EEF1G, KIF20A, TGFBR2, AREL1, RPS3A, TP53INP2, DCAF7, SASH1, MAP7D1, EMP1, CD68, CTSB, KLF6, SLC41A1, DIAPH2, LTBP2, ITGB3, CDC50A, TRAK2, G6PD, TSPAN3, PKM, NBPF14, E2F7, HUWE1, CUEDC1, GMPR, CDR2L, RPS27, MMRN1, C1QTNF6, RUFY2, RAC2, STING1, JUP, PIM3, JPT1, TXNIP, RAI14, CNBP, EIF2AK2, IGFBP5, SAMD9L, NPIPB5, TRANK1, PODXL, GPATCH8, CD63, CLCN7, FLNA, ZFHX3, ITGA4, GRB10, TMED2, PSMC5, CBX5, KMT2C, TRIB1, SERPINB9, RPL17, EGFL7, GBP2, IFI44L, YWHAE, ZC3HAV1, GLIPR1, GARRE1, RPL35A, JCAD, MGAT5, ATP1A1, NT5E, MT2A, ETS1, TTC3, LMO7, SMIM13, BCL6B, SEMA3C, NAP1L1, EFEMP1, CNTNAP1, IFIT3, PLXNA2, NDRG1, PPP1R3B, SVIL, RPS5, RPL27, SEC16A, HSP90AA1, NHSL1, LGALS8, RPL15, ACLY, PAK4, UBAP2, FKBP5, PCDH9, DDOST, RSF1, HSPA5, FAR2, CYBRD1, COL18A1, CTSD, PGRMC2, MSN, SRRT, ST3GAL2, RPSA, HES2, H2AZ1, PELI1, TMEM123, RPL13A, PDGFB, RPL5, CXCL8, IFIT5, ARAP3, RPL31, TNS3, DMTN, RPL41, SLFN5, CLU, PDPN, MMP10, PARP14, PLBD2, ZFP36L1, JAK1, TAX1BP3, ZNF664, RPL7, NRDC, RPS21, DOCK6, HSPG2, EIF4A2, NSD1, H3C3, IRF1, SLC25A5, TUBB6, FLNB, IFNGR1, IST1, CHMP3, MTPN, CRTAP, NUDT4, HIP1, GNS, SRSF2, RAB3D, MMGT1, HIPK2, SAMD9, BTRC, LACTB, ITGA6, MACF1, LAMC1, RNF213, TSLIG3A, H4C8, INF2, SLU7, SERPINH1, RNASE1, LYVE1, ARMC9, PRRC2C, RPS6, RPL22, DTX3L, MGAT4A, CDH2, COMMD7, MGLL, NME2, PTK2, VWF, SCPEP1, TOR4A, EHD2, TACSTD2, KLF10, LGALS3, SLC16A6, FRMD8, QSOX1, NAV2, BIVM, UBTF, ITGAV, GIGYF1, B2M, CEMIP2, GYPC, HELZ2, EPSTI1, LRRC8A, RPL10A, CNN2, SMC4, TTYH3, BTF3, ANKRD52, NDRG4, RPL38, IFITM3, ERO1A, TTC19, SMURF2, AHNAK, ANGPTL4, RPS25, AHCYL1, PLAU, SLC2A12, TACC1, MARCKSL1, MBNL1, SNX9, NEDD4, TBL1XR1, SHC1, STAB1, TLR3, BCAR1, RAB8B, CHD3, ZNF462, ESM1, RPL30, BTG1, SH2D3C, PEG10, CCND1, RPL11, RPS11, KIF11, HMGA2, DSEL, NUDT21, CERK, TCF4, FLOT2, RPS2, ACTB, CARD6, SAMHD1, MEDAG, HSPA8, LNPEP, MYADM, RPL36A, MPRIP, CRIM1, AKR1C3, ARHGAP23, CD93, TRIM25, RPS20, RPS13, SOX18, MPG, GNAS, HMGA1, KDR, DIAPH3, FOXO1, MTUS1, NFAT5, DLGAP4, RPS18, IRAK1, PARP9, MME, GSK3B, THSD4, AMOTL1, GRAP, LPL, TYMS, CRIP2, RPS19, ATOSB, PRRC2B, CCDC9B, ITPR3, CEP55, RPL37A, YBX1, FHL1, PFN2, TMEM167A, STT3B, HMGN2, TET3, STC1, RPL28, PPIA, SPATA20, DPYSL2, LAMP2, PRDM2, TNFSF10, LMAN1, PROX1, SOX4, RACK1, NALCN, TMX4, ANXA1, EPAS1, LACC1, SBDS, RPL21, AKAP13, CNOT12, SMARCA4, PLSCR4, PCGF5, SCAMP3, SPCS3, RHOJ, MYO1E, RPL3, PPP1R18, RPL23, PHLDB1, COL4A1, CLTC, STC2, TMEM250, OAS2, ST3GAL1, NLN, ZBTB38, H3C8, CLDN11, CAPZA1, YLPM1, GBA1, TAGLN, PABPC1, S100A16, APOL6, GRN, GBP1, RPL27A, PRKDC, COL1A2, ATP1B1, MAP7D3, SNTB2, SCARA3, ZDHHC6, OS9, NOL4L, ADAMTS9, UTP25, RPL39, NPM1, NAV3, RIMKLB, APLP2, HEXB, PEA15, ST6GAL1, CNDP2, BCAT1, ZRANB2, FKBP9, RIT1, VIM, CDC42EP2, TGFBI, CBX1, WARS1, SMARCA5, RASIP1, PAWR, NUCKS1, ABI3BP, FILIP1L, MMP2, SSH2, HEG1, TKT, GDF15, SEMA3G, GRPEL2, NID2, RPS17, SPARC, COPA, PDE2A, PHLDA1, SLC3A2, MAP4K4, RPS6KA3, SIPA1L3, OAS1, DUSP1, PTPN14, ARRB1, AKAP12, TMEM248, IGF2BP2, PRNP, PTPRE, ALCAM, TXNDC5, PEAK1, FAT1, APP, PNPT1, ECE1, MMP14, ZEB1, AEBP1, CCAR1, MYL6, ZFHX4, MEF2C, NUCB1, RPS23, RPS26, TOP2A, TEK, TNFSF18, COL4A2, USP32, HSPA13, RSAD2, INHBA, CALR, TUBA1A, B4GALT1, DNMBP, CUL4B, DCBLD1, RPN2, EDN1, PMP22, SNX3, MRC1, GABARAPL1, VCAN, APLN, CDK6, EIF2S3, OTUD4, DGCR2, MLXIP, SEMA4B, CDH5, ROBO4, TNS1, DDX3X, REXO1, RPL23A, CNOT4, HDAC7, TFEC, DHFR, PRR14L, TSPAN15, HERC5, RIN2, FBN2, NQO1, CHD9, TGFB2, AGRN, SHISA5, FLRT2, PAM, RPL10, MYOF, ITGA3, FKBP10, DIPK1B, MYO1D, HINT1, GPATCH2L, MAP2K2, EIF4EBP2, KLF7, FSCN1, MKI67, HID1, RRAGC, MED13L, ARF3, NRP2, RPLP0, EEF1D, IGF2BP3, TPM1, TMSB4X, ADCY7, PDLIM1, CDKN2B, EIF3E, TPI1, PFDN5, H2BC21, ANPEP, UBE2H, PSAP, NDST1, CELF1, RPS7, CUTA, ASCC3, MTCH1, STX1A, RPS12, NCEH1, RPLP1, TAOK1, PPP6R2, PFKP, SAT1, UBE2R2, MT1E, ATP8B2, RPL12, MYH9, RALA, TMPO, SH3PXD2A, C12orf75, PLAUR, HYAL2, MDM2, KLF2, EEF2, TUBA1B, FRMD3, RPS24, RPL7A, MPZL1, SACM1L, PTPRA, BHLHE40, GCLM, TNPO1, MIDN, RPL26, COL8A1, PTAR1, GLG1, PALM2AKAP2, STAT2, PPM1F, EIF3F, RBM3, CAVIN1, WWTR1, RPL8, SRSF6, BAZ1B, TRIM56, GSN, IL32, CLEC14A, EIF3C, ABL2, FAM107B, HHIP, RGMB, UBR4, CTSA, MAVS, SPTAN1, THBS1, RRM2, ITPR2, GAPDH, IFIT1, MXRA7, TXNRD1, XPO1, BGN, TPP1, THBD, ENO1, SLC39A14, FN1, HNRNPA3, VPS37B, PTP4A1, LGALS1, TRIM14, CD46, NR2F2, SNRK, FKBP1A, DKK3, SPATA13, FBLIM1, ANGPT2, STARD4, NRP1, PPP1R3C, RHOB, RPL18, WASF2, SLC12A2, FMNL2, HPCAL1, TPT1, DPP4, S100A10, FAM234A, FGF2, IPO5, COL27A1, PNP, CDH13, SRCAP, YWHAH, ITGB1, CD34, ELAPOR2, TJP2, FBN1, TFPI2, PECAM1, FRMD4A, PTTG1IP, ITGA2, UBA52, CPD, IFIT2, LAMB1, SH3GL1, TMCC1, SKI, PI4K2B, TNRC6A, SERPINE2, EHD4, PRKCA, LBH, SRSF1, BMP2K, MYC, APOL2, PLAT, ADAM19, ATP8B1, ADAM15, CCDC69, MYO10, MX1, H4C14, FAT4, RPL6, GPX4, PGF, UBALD2, MRC2, RPS27A, NOVA2, UGCG, RPS10, TNKS, SLC7A11, ANKRD28, RESF1, TLN1, KCTD9, PLXND1, INSIG1, AXL, SMTN, NOS3, GSTP1, ASAH1, ACTG1, CD44, CDK4, ACVRL1, COL6A3, TGM2, EXTL3, CAVIN2, ARHGEF15, TUBB3, SLC7A6, ASPM, HLA-E, NOTCH2, EFCAB14, ADAR, ANKRD11, GPX1, DICER1, ENG, NT5C3A, TNFSF15, RPS4X, FTL, RPS3, GANAB, FTH1, ITGA5, CDKN1A, FAM241A, PPP2R1B, MAN1A2, RPL19, SP110, ZMIZ1, ERP29, TRIM34, KRT7, MAP1B, RPL4, DDX60L, HNRNPR, NMT1, HTR1D, MALL, EEF1A1, PPP1R15A, RNF111, SRGN, MYL6B, TRIM22, ZMYND11, TM4SF1, RPLP2, MARF1, RPS14, UTRN, TMEM245, COL5A1, CAV1, PDLIM4, ERGIC3, KSR2, SPOCK1, RASSF3, CKAP4, POMK, IL13RA1, ANXA6, NHERF2, RPS8, ATP6V1C1, MARCHF4, NCOR2, ENTPD4, SEC14L1, LAMP1, LIMA1, NCOA6, PLAAT3, SQSTM1, TIMP1

Column: pntd.0012803.s003.xlsx-S2_Table_B_bma-miR-86-Unnamed_9
Genes (803): NUCKS1, SAMD9, MALL, ARAP3, TTC3, RPS2, HNRNPA3, CUEDC1, PTPRK, ADAMTS4, RPS19, NEDD4, ITPR3, NOMO1, SHC1, EEF2, TUBB6, OS9, MT-CO2, ASCC3, RPS6KA3, LNPEP, EIF2AK2, PFDN5, TUBB3, EIF4B, VPS37B, SCPEP1, RHOB, MSN, RIN2, RGMB, G6PD, EDN1, TFEC, COL8A1, TACSTD2, PLAAT3, PEG10, ZBTB38, CRTAP, RPS27A, TXNRD1, MT-CO1, FAR2, EIF3E, KLF7, RPL8, COL4A2, TYMS, CEMIP2, RPL15, SRCAP, SERPINE2, MLXIP, ABR, GSN, TCF4, HIP1, RPS20, HEG1, ANXA1, S100A10, EIF4A2, KIF11, ATP6V1C1, IRAK1, ANGPT2, GYPC, ZNF664, CLTC, AGRN, TNFSF18, LAMC1, CDC50A, MARCHF4, HIPK2, MT-ND2, TOP2A, HUWE1, COL6A3, PFKP, CHMP3, NOMO3, BIVM, ARF3, TSLIG3A, RRAGC, FAM241A, RAB8B, ATP8B2, MT-ND6, TSPAN3, ITGA6, MYL6B, KLF2, JPT1, VWF, PEAK1, NUDT4, RIT1, CTSB, FAT4, TJP2, JCAD, RPS12, ASAH1, MYL6, TMEM250, ATOSB, BTF3, H3C8, HSPA1A, PAK4, SPOCK1, TOR4A, RPS8, GBP2, PI4K2B, SH2D3C, CCND1, TGFB2, H2BC21, CARD6, H3C3, FTH1, SEMA3G, DSEL, EEF1A1, MT-ATP6, SLC39A14, SLU7, HPCAL1, TNFSF15, THSD4, ITGB1, CTSA, NMT1, RPL4, C12orf75, TET3, PPP1R18, DDX3X, SEC16A, GABARAPL1, KLF6, TNS1, KCTD9, FTL, ERP29, ADAMTS9, ELAPOR2, SKI, ATP1A1, RACK1, MED13L, IFIT3, TXNDC5, ANXA6, GMPR, CDH13, BTG1, PPP2R1B, GBP1, ZRANB2, OAS2, CNN2, DDX60L, STAB1, NCOA6, HERC5, PARP14, CDH5, SPATA13, DPP4, XPO1, CD44, YWHAH, GCLM, GSK3B, BCAT1, SLC7A11, YWHAG, SRRT, RPN2, NDRG1, GCNT2, CAVIN1, HES2, AKAP13, IFNGR1, PRRC2C, GRN, NALCN, LYVE1, SVIL, NOS3, TLR3, FRMD4A, RBM3, PRKCA, FILIP1L, REXO1, HSPG2, COMMD7, ITGA3, SH3PXD2A, CRIP2, TBL1XR1, MX1, AMOTL1, SHISA5, NID2, SMTN, RNF213, S100A16, RPS21, TMED2, UBTF, SP110, SPATA20, PDGFB, DIAPH2, FAT1, VIM, ABL2, NRP1, SAT1, RPL7, RNASE1, PTP4A1, ANGPTL4, NCOR2, TAGLN, VCAN, DTX3L, RPL22, TPI1, SRSF6, RIMKLB, CLCN7, FLRT2, PPP1R15A, GAPDH, APOL6, MT-CYB, CPD, FRMD8, STX1A, SLC12A2, PELI1, CELF1, RPL6, SPTAN1, PFN2, ITGA5, CLDN11, CAVIN2, IFI44L, STAT2, RSAD2, PNP, MTUS1, MOB1A, IPO5, IGFBP5, SMC4, FBLIM1, RPS17, RPL12, MMGT1, OAS1, MAP4K4, MAP7D1, SMIM13, MYO1D, UBE2R2, SLC3A2, CCAR1, FGF2, OSTM1, MIDN, MPZL1, CNDP2, ACLY, CEP55, RSF1, KLF10, CNBP, MT1E, CALR, SNX3, GRB10, SLC16A6, HTR1D, ZNF462, DUSP1, CDH2, PRR14L, MAVS, GLG1, FSCN1, MGAT5, TRIB1, NRDC, ZFHX4, PLEKHM1, DNMBP, RPS14, ZC3HAV1, MAP1B, MAN2B2, SH3GL1, TNFSF10, TRIM22, ATP1B1, NDST1, TTC19, PDLIM1, STC2, TGM2, TMPO, HNRNPR, E2F7, RPSA, TEK, KMT2C, BHLHE40, MKI67, ACVRL1, SPARC, DCAF7, SERPINH1, AEBP1, INF2, FBN2, MPG, RUFY2, TMX4, BGN, SNRK, RPS25, LGALS8, DLGAP4, RAB3D, PROX1, TRIM26, RPS18, CDKN1A, DGCR2, LBH, PDLIM4, NT5E, TMSB4X, ADAR, PLSCR4, FBN1, MDM2, STARD4, RPS27, ANPEP, PRDM2, STING1, TIMP1, RPL35A, UTP25, HINT1, GNAS, LGALS3, ETS1, RPL39, GLIPR1, BCAR1, MMP2, EIF2S3, COL27A1, RPS11, RPL10A, EFEMP1, ATP8B1, EHD2, RPL5, NRP2, C1QTNF6, RPS3, QSOX1, CD63, UBE2H, MYC, MRC1, ENG, LACTB, SMARCA5, COL5A1, PSMC5, MT-ND3, ITGA2, TP53INP2, SLC7A6, BTRC, NAV3, MT-ND5, ADAM19, ZDHHC6, TM4SF1, MRC2, TMEM245, EPAS1, PPP1R3C, HMGN2, SAMHD1, MME, NOMO2, PTPN14, PHLDA1, PRRC2B, FOXO1, WWTR1, CBX5, ECE1, ERO1A, NUDT21, PTAR1, NUCB1, XYLT2, TMEM248, RRM2, RPL26, NT5C3A, SLC2A12, TTYH3, MEDAG, CYBRD1, RPS3A, NDRG4, H4C14, SSH2, HSPA5, AXL, TFPI2, RPL30, CDK6, SNX9, HSPA8, RPL10, RPLP2, EEF1D, FAM234A, TRANK1, EGFL7, CDC42EP2, SRSF1, EIF3C, PLAUR, BAZ1B, RPS10, ANKRD52, ITPR2, CHD9, EFCAB14, YBX1, UTRN, JAK1, ASPM, ARHGAP23, DIAPH3, MAN1A2, MAP7D3, ARMC9, PTK2, RPL21, LMO7, SACM1L, CANX, NQO1, OTUD4, FLNB, ALCAM, EIF4EBP2, NPM1, FRMD3, NOTCH2, DMTN, TMEM123, RASSF3, ADAM15, SRGN, COL4A1, HEXB, MMP14, RPS7, FKBP1A, TNPO1, MGAT4A, MBNL1, RPL38, YLPM1, PNPT1, RALA, KRT7, UGCG, LAMP1, PCGF5, HYAL2, RAC2, TRIM56, CD46, RPL23, AKAP12, RPS24, FKBP10, RPS5, GDF15, RPL18, SLC25A5, IRF1, CLEC14A, SYNPO, B4GALT1, PRNP, CD34, ARRB1, INSIG1, TPM1, HSP90AA1, CBX1, CTSD, NLN, DKK3, RAI14, TUBA1A, CXCL8, MT-ND4, DIPK1B, CCDC69, TGFB1, CD68, ITGAV, CDKN2B, H4C8, FMNL2, KIF20A, TRIM14, STT3B, NOL4L, EHD4, ROBO4, RPL23A, LGALS1, FKBP9, MMP10, NR2F2, APLN, ZMIZ1, GRPEL2, RPL28, DOCK6, PTPRE, NFAT5, COL18A1, RPL13A, CD93, PAWR, TUBA1B, SLC25A6, ZEB1, ACTG1, RPL36A, IGF2BP2, CDK4, AHCYL1, MYH9, SRSF2, IST1, STC1, NBPF14, UBR4, SPCS3, APLP2, IL13RA1, ZMYND11, UBAP2, TGFBR2, TMCC1, PALM2AKAP2, GPX1, B2M, MARF1, LRRC8A, NSD1, GSTP1, RPLP0, BCL6B, EPSTI1, MT-ND4L, DICER1, PIM3, HMGA2, RPL41, ST6GAL1, TRAK2, NHERF2, APOL2, RPL27A, POMK, PLAU, SMURF2, CAPZA1, PLAT, ITGB3, NCEH1, CNOT12, COL1A2, RASIP1, IFITM3, PGF, ERGIC3, RPLP1, DHFR, ZFHX3, RHOJ, HELZ2, KSR2, DPYSL2, SAMD9L, RPL31, NAV2, MMRN1, GPATCH8, RPL27, PECAM1, PLXND1, PPIA, HID1, HLA-A, ARHGEF15, PAM, THBD, PEA15, LAMB1, MT2A, MT-CO3, SIPA1L3, ENO1, EIF3F, TACC1, YWHAE, LPL, FKBP5, PTPRA, MYADM, IGF2BP3, BMP2K, ST3GAL1, KDR, NHSL1, AREL1, POLR2A, HSPA13, PPP1R3B, TGFBI, PPP6R2, JUP, ADCY7, MACF1, MPRIP, PMP22, MEF2C, PDPN, RPL3, AKR1C3, PLXNA2, TRIM25, CUL4B, IFIT1, NPIPB5, MYO10, CLU, SCARA3, ANKRD11, BCL10, NME2, MYO1E, SEMA4B, TKT, TAOK1, PHLDB1, DDOST, RESF1, GARRE1, RPS4X, MTPN, MTCH1, CKAP4, GNS, SBDS, SQSTM1, MXRA7, ESM1, IL32, PSAP, UBALD2, TRIM34, GPX4, ZFP36L1, GANAB, TPT1, GBA1, PARP9, THBS1, UBA52, TPP1, NAP1L1, INHBA, LIMA1, GRAP, IFIT2, SNTB2, AHNAK, PCDH9, RPS23, CRIM1, RPS13, CNTNAP1, SLC41A1, TNKS, CDR2L, GPATCH2L, IFIT5, FHL1, ITGA4, SERPINB9, WASF2, RPL37A, PRKDC, MGLL, LTBP2, ACTB, NOVA2, EMP1, PODXL, HDAC7, PGRMC2, SMARCA4, MARCKSL1, ABI3BP, PDE2A, PLBD2, ENTPD4, PTTG1IP, RPL17, FLNA, SASH1, SEC14L1, LACC1, USP32, RPS6, RPL11, DCBLD1, CAV1, SOX4, FN1, FLOT2, RNF111, CUTA, TAX1BP3, CCDC9B, HMGA1, APP, ANKRD28, RPL7A, FAM107B, CERK, LMAN1, COPA, RPS26, TXNIP, ST3GAL2, MAP2K2, SLFN5, PABPC1, EXTL3, RPL19, LAMP2, HHIP, EEF1G, MYOF, CNOT4, SCAMP3, PKM, TMEM167A, SOX18, PPM1F, TNRC6A, TSPAN15, H2AZ1, HLA-E, CHD3, SEMA3C, WARS1, TLN1, GIGYF1, TNS3

Column: pntd.0012803.s004.xlsx-S3_Table_A_bma-miR-5864-Unnamed_7
Genes (228): RPL10, FSTL1, MME, CPAP, GANAB, EMC1, GYPC, CDH2, VCAN, EDIL3, FN1, SERBP1, DKK3, PLOD2, SLC8A1, NRP1, CD164, COL14A1, PLSCR4, CNDP2, STAT1, STAT2, APOL6, CPD, DPYD, ABCC3, WDR76, PAM, TRIM25, GBP4, MGAT4A, DPP4, GGH, MXRA7, NUCB1, GLIPR1, KSR2, DHFR, FBN1, KIF23, TGFBR2, RPL15, IGF2R, OAS3, IFIT1, CHP1, SP110, PXN, LAMA3, OS9, COTL1, LAMC1, TPT1, TMEM245, PARP14, MAN2B2, CPA4, HMGN2, ABI3BP, TRIM22, ALDH7A1, CDH13, IPO11, HACD4, SIAE, RPS6KA2, CYB5R3, CAV1, ITGB1, PNPT1, CYFIP2, FLNB, RRM2, RPS21, RNF144B, SLC2A12, RNF213, GM2A, LMAN1, MYOF, DDR2, ATP1B1, LIPA, SERPINB9, AP2M1, RPS20, MORF4L1, MCFD2, CHD3, MOV10, EPHB2, MX1, UGGT1, GPR180, CHMP3, PECAM1, MSRB3, QSOX1, HEXA, COL5A1, NCSTN, RBM3, AZI2, HEATR1, SORL1, LTBP3, COL4A2, TRIM14, RPL4, STMN1, TMEM123, NCEH1, LIFR, FLRT2, MCAM, WARS1, SAMHD1, GGCX, CTDSPL, RPS15A, ABLIM1, COL4A1, GBP1, SRSF2, THBS1, ARSB, SDF4, DNAJC10, TMED10, HAPLN1, CLTC, IFIT2, PTGFRN, COL6A3, ANKRD33B, ITGA4, PXDN, TLR3, SLCO2A1, PRSS23, H2BC21, ARHGEF10, NFIB, LRRC58, TGFBI, RBMS2, EPS15, DSG2, ASAH1, GLYR1, RPL22, PARP9, SLC7A14, LNPEP, SHC1, USP18, RPL31, RPL28, RPL37, COL8A1, IPO5, NF2, CYBRD1, LAMP2, MLPH, RSAD2, OAS1, ACTG1, CPED1, CLDN11, HSP90B1, LCORL, ALDH1L2, TPP1, SEMA3D, TIMP2, DTX3L, PRR11, HINT1, GALNT10, CUL4B, TPM1, CDC50A, LGALS8, ADAM9, CD34, MTHFD1, SCARB2, CMBL, PHB1, RABGAP1, EPG5, RPA1, ASPH, ELAPOR2, MLEC, TRANK1, APBB2, CBX5, OAS2, TRIM38, PIGK, PGRMC2, MKI67, SPARC, NALCN, AFAP1, ERAP1, DDX60L, MX2, KDELR2, ABCA1, MBNL2, ADAR, FGF2, ITGAV, RPL36A, SPTBN1, LTBP2, IFI44L, PPP1R3B, SCUBE3, NUDT21, RRM1, CRTAP, EPSTI1, APLP2, RPL37A

Column: pntd.0012803.s004.xlsx-S3_Table_A_bma-miR-5864-Unnamed_9; pntd.0012803.s004.xlsx-S3_Table_A_bma-miR-5864-Unnamed_15
Genes (233): STMN1, CHD3, GANAB, OAS3, NALCN, NCEH1, ERAP1, CUL4B, RPL10, RRM2, ITGB1, CRTAP, MYOF, APOL6, ALDH7A1, CNDP2, ANKRD33B, GNL1, ADAM9, SEMA3D, ALDH1L2, PRSS23, CYBRD1, DPYD, PLSCR4, GGH, APBB2, MORF4L1, VPS53, RPL37, LGALS8, MX2, PAM, SPTBN1, MCAM, ASAH1, CAV1, ACTG1, LAMP2, KDELR2, FBN1, EPS15, PGRMC2, CD34, AFAP1, TMEM123, COTL1, RPL37A, TLR3, ELAPOR2, TPP1, DDX60L, LTBP3, DNAJC10, GGCX, WARS1, RPL4, CLTC, CPAP, OAS2, PIGK, MLEC, CYB5R3, TGFBR2, TRANK1, KSR2, STAT1, CDH13, PRR11, DKK3, TGFBI, ABCC3, SDF4, MSRB3, ARSB, FSTL1, CHP1, CMBL, NOMO2, MX1, IPO11, FLNB, ABI3BP, MME, PECAM1, SAMHD1, MLPH, RNF213, OAS1, NF2, RPS21, DDR2, SHC1, MOV10, COL8A1, TMED10, MBNL2, MXRA7, VCAN, SLC8A1, DPP4, GBP1, PLOD2, RSAD2, LNPEP, SRSF2, CANX, GLIPR1, TRIM22, NFIB, MGAT4A, TPM1, SLCO2A1, THBS1, SP110, LIPA, ITGAV, PXN, CLDN11, LCORL, FLRT2, NCSTN, SLC7A14, EPHB2, LTBP2, RPS15A, MAN2B2, EMC1, ITGA4, H2BC21, TPT1, NUCB1, PHB1, CPED1, LAMA3, CTDSPL, PXDN, RPS20, RRM1, IGF2R, FN1, COL4A2, SORL1, USP18, RPL31, SIAE, ARHGEF10, LIFR, GALNT10, NOMO3, HMGN2, IFIT2, AP2M1, APLP2, PNPT1, EPSTI1, SLC2A12, NRP1, ABLIM1, PARP14, HACD4, DTX3L, SPARC, RPL36A, CPD, SCARB2, CDH2, TMEM245, PPP1R3B, UGGT1, GM2A, RPL22, RBM3, CPA4, PARP9, SCUBE3, RPS6KA2, FGF2, COL4A1, EPG5, TIMP2, LMAN1, GYPC, GBP4, GPR180, COL14A1, HEXA, NUDT21, RPA1, QSOX1, MCFD2, SERBP1, ABCA1, IFIT1, WDR76, ADAR, DSG2, MKI67, RNF144B, SERPINB9, LRRC58, CDC50A, AZI2, COL5A1, STAT2, HAPLN1, EDIL3, CHMP3, DHFR, KIF23, TRIM14, HINT1, TRIM25, ASPH, GLYR1, HSP90B1, RPL15, IPO5, PTGFRN, CD164, CYFIP2, RBMS2, LAMC1, COL6A3, TRIM38, ATP1B1, MTHFD1, IFI44L, OS9, RABGAP1, CBX5, RPL28, HEATR1

Column: pntd.0012803.s004.xlsx-S3_Table_B_bma-miR-86-Unnamed_7
Genes (93): TKT, SP110, FBN1, SACM1L, DDX3X, NRP1, PFN2, MTPN, PGRMC2, PRKDC, SMARCA5, EIF2AK2, TRIM25, TRIM22, LGALS8, FN1, SLC12A2, SMIM13, RRM2, CUL4B, MXRA7, CD34, CLTC, NAP1L1, ITGA4, RPS20, EIF3E, NALCN, LIMA1, GANAB, TMEM248, IFNGR1, CEMIP2, TNFSF18, APOL6, LNPEP, PAWR, KIF11, STT3B, TMED2, CBX1, OTUD4, UGCG, LMAN1, ADAR, NCEH1, NUDT21, PAM, FLRT2, AHCYL1, PARP14, ITGB1, ENTPD4, EFCAB14, SLC7A11, H2BC21, RIMKLB, IFI44L, LAMC1, ERO1A, COL4A2, TMEM245, SLC7A6, STC2, NUCKS1, MAN1A2, CD46, KSR2, KCTD9, RAB8B, ZNF664, CPD, FAM241A, FMNL2, MGAT4A, TMPO, PNPT1, PTAR1, PPP1R3B, SRSF2, QSOX1, TPM1, OSTM1, ASAH1, CLDN11, VCAN, TRANK1, TBL1XR1, GLG1, DKK3, SPCS3, RNF213, SRSF1

Column: pntd.0012803.s004.xlsx-S3_Table_B_bma-miR-86-Unnamed_9; pntd.0012803.s004.xlsx-S3_Table_B_bma-miR-86-Unnamed_15
Genes (96): TNFSF18, LAMC1, QSOX1, EFCAB14, IFI44L, LNPEP, RRM2, TMEM245, ADAR, SRSF1, GANAB, PPP1R3B, SPCS3, TRIM25, NAP1L1, FAM241A, CD46, KSR2, TBL1XR1, SP110, PGRMC2, CLDN11, PTAR1, UGCG, GLG1, H2BC21, CBX1, NOMO2, STC2, MAN1A2, ASAH1, NALCN, RIMKLB, PAWR, FMNL2, TMEM248, ZNF664, EIF2AK2, SMARCA5, TMED2, NRP1, PFN2, NUDT21, SACM1L, TKT, SLC7A11, COL4A2, NUCKS1, MTPN, OTUD4, PARP14, SRSF2, RPS20, VCAN, RAB8B, STT3B, LIMA1, OSTM1, LMAN1, ENTPD4, APOL6, SLC12A2, CD34, ITGA4, DDX3X, RNF213, FLRT2, ERO1A, LGALS8, MXRA7, MGAT4A, PRKDC, ITGB1, EIF3E, TRANK1, NOMO3, CUL4B, AHCYL1, PAM, SMIM13, CPD, TMPO, KIF11, IFNGR1, SLC7A6, TPM1, DKK3, FBN1, NCEH1, CEMIP2, KCTD9, FN1, CANX, TRIM22, CLTC, PNPT1
